Paper: PMC13792398
Gene lists read by software from the paper's tables and supplementary files (Rummagene). Names were converted to human gene symbols, whatever the organism studied; row order is not kept.

Column: v1.xml-Additional_Table_8-Gene_name
Genes (55): AIFM1, ALDH2, APEH, ARF3, ARMH4, ATP1A3, BSG, CALM1, CCR6, CD109, CD2, CD44, CFHR1, CHMP1A, CORO1B, CPB2, CPOX, CTSG, EIF3D, EIF4A1, EMC1, EMCN, EPB41, FLOT1, GALE, GNAS, GP2, H2AC20, KANK2, KRT5, LBP, LGMN, MBL2, METAP1, MVK, MYH7, NDUFS1, NSDHL, NUMA1, PDIA6, PGLYRP1, PLXDC2, PSMC1, RPL11, SACS, SDHA, SLC2A1, SLC4A1, SPTBN2, SSC5D, TG, TNN, TXNDC5, VDAC2, WBP2

Column: v1.xml-Additional_Table_9-Target_gene
Genes (17): ARF3, ARMH4, CALM1, CCR6, CD44, GNAS, KRT5, LGMN, MBL2, NUMA1, PDIA6, PLXDC2, SLC2A1, SLC4A1, SPTBN2, VDAC2, WBP2
